Paper: PMC2684127
Source: Rummagene, which extracts columns of genes from supplementary tables. Genes are given as human symbols even where the study used another organism, and not in the table's order.

Column: ebo-03-309.nxml--Gene
Caption: the ABC subfamily B genes used in this study along with their architecture, while **Table 2**  Classification of human ABC subfamily B transporters, including alias, transporter architecture and substrate specificitiesPGY1, MDRTAP1TAP2PGY3MTABC3ABC7M-ABC1TAPLM-ABC2SPGP
Genes (11): ABCB1 ABCB10 ABCB11 ABCB4 ABCB5 ABCB6 ABCB7 ABCB8 ABCB9 TAP1 TAP2

Column: ebo-03-309.nxml--Alias
Genes (9): ABCB10 ABCB11 ABCB4 ABCB6 ABCB7 ABCB8 ABCB9 TAP1 TAP2
